Paper: PMC8012914
Gene lists read by software from the paper's tables and supplementary files (Rummagene). Names were converted to human gene symbols, whatever the organism studied; row order is not kept.

Column: fphys-12-658711.nxml--Gene_Name
Caption: relative levels of ten important functional proteins at different chronological ages. As shown in **Table 2**  Comparison of the quantification results between TMT and PRM analyses of the 10 candidate proteinsLDHAENO3CACNA2D1UCH-L1MYBPC2FKBP12.6COL1A2Q91348GSTAL2HSP70
Genes (7): CACNA2D1 COL1A2 ENO3 FKBP1B HSPA1A LDHA MYBPC2
